Source: Rummagene, which extracts columns of genes from supplementary tables. Genes are given as human symbols even where the study used another organism, and not in the table's order.

Genes (10): ATP5PF F5 F10 F11 F8 F12 F9 F3 F7 F2
Column: 41467_2020_17623_MOESM1_ESM.docx-4-Function_ID
Caption: reaches the best global minimum for Schwefel 2.22 (F4), Schwefel 1.2 (F5), Schwefel 2.21 (F**6**)  Supplementary Information

Paper: PMC7393368
